Paper: PMC13749817
Source: Rummagene, which extracts columns of genes from supplementary tables. Genes are given as human symbols even where the study used another organism, and not in the table's order.

Column: v1.xml-Table_6-TF
Genes (8): GSC2, VAX1, MAF, GATA2, MAFA, GSC, EVX2, RORB
